Paper: PMC10561721
Gene lists read by software from the paper's tables and supplementary files (Rummagene). Names were converted to human gene symbols, whatever the organism studied; row order is not kept.

Column: jciinsight-8-164216-s149.xlsx-Figure_6-Unnamed_1
Caption: Supporting data values
Genes (35): CHGA CALB2 RAVER1 VSIG4 LYPD3 SCD PCP4 ARHGEF10L FAM91A1 ANPEP AGR2 SPTB PIP LOC102724971 MAL2 HSPB6 LTF APOM NRCAM CHGB S100A11 VGF MZB1 SHBG LAD1 ZNF800 ITGA8 OR4F21 FBLN2 CHCHD2 GOPC RRM1 SCG2 PTGIS MAGEB2

Column: jciinsight-8-164216-s149.xlsx-Supplementary_Figure_3-Supp_Figure_3_A
Caption: Supporting data values
Genes (5): CCL2 IL6 SPP1 THBS1 PLAUR
